Paper: PMC13523512
Source: Rummagene, which extracts columns of genes from supplementary tables. Genes are given as human symbols even where the study used another organism, and not in the table's order.

Column: oc6c00032_si_004.xlsx-Unique_Cit_Sites-Gene
Genes (192): GSTP1, BZW1, MRPS27, P4HB, ALDOC, EIF5, YWHAQ, ARPC3, HAT1, TFG, DLAT, TXNDC5, DDX3X, EIF5A, SOD2, ALDH2, TUFM, GLUD1, IDH3A, GSTM3, SELENBP1, ENO1, GAPDH, TKT, KRT7, HNRNPK, LSM7, RANBP9, RPN1, PCBP2, RRBP1, AP2B1, SLC25A5, PLS3, HNRNPA2B1, YWHAZ, BCAM, USP5, PGLS, CFL1, TMED10, AP1B1, RPL9, POLR2I, PCYT1A, SAR1A, RACK1, TATDN1, UBE2I, HBA2, MYO1C, LANCL2, UNC13D, PTGFRN, LARP1, RPL12, RPA2, HSPA9, ANXA11, PTRHD1, CPNE1, MT-CO2, ATP5F1A, DECR1, IQGAP1, VCP, TUBB, ACLY, VAPB, TLN1, TAGLN2, GCLM, GOT2, PSMD1, CLIC4, SSB, PPA1, ACTB, IMPDH1, CPS1, UBA1, PCBP1, ACTR3, ATP6V1A, CCT7, SNRPD2, ASS1, CANX, KPNB1, CBR1, PSMA3, FAM120A, AIMP1, TCP1, RDH11, SEC24C, COMT, CAD, S100A16, GNG12, ALDOA, SLC25A4, NAE1, AHSA1, CRABP2, EPPK1, HINT1, FLNB, MCCC2, HSPA1A, CLIC3, ST13, LACTB2, POLR2C, VDAC2, SERBP1, SYBU, EEF1A1, RPL27A, EIF1AX, PLA2G4C, P4HA1, UQCRC2, PMM2, EEF2, PCNA, SND1, FKBP1A, PSME1, TARDBP, ATP1A1, SPTAN1, RPL4, RAP1GDS1, PSMD12, PPIA, DAP3, CSE1L, TPD52L2, RNH1, ANXA6, TIMM50, OSBPL3, PARK7, DSTN, ERBB2, TXNRD1, S100A8, SCD, MYH9, PREX1, IMPDH2, CAPN2, PFKM, OLA1, CUTA, EEF1A2, OXSR1, NDUFS1, S100A11, LRPPRC, KRT19, AP2A1, RPS17, HCCS, SFXN1, TUBA1C, UQCRC1, EIF3D, GALE, CAPS, FASN, FUBP1, SLC44A2, CCT2, S100A14, RPL7A, NDRG1, NDUFB9, GNB1, NPM1, NHERF1, RPL21, CS, TNIP1, YARS2, DHRS2, VAPA, PADI4, HINT2, NANS, FLNA
